Paper: PMC7665890
Gene lists read by software from the paper's tables and supplementary files (Rummagene). Names were converted to human gene symbols, whatever the organism studied; row order is not kept.

Column: elife-60151-supp3.docx-1-3B_qRT-PCR_primers_used_human
Caption: identified initially in 96-well plates. Details on screening and validation primers are found in (**Supplementary file 3A**)  Key reagents used in study
Genes (19): ASNS, CARS1, RPL21, YARS1, SLC7A5, ATF4, EIF4E, TRIB3, SLC7A11, GLS, FASN, LDHA, WARS1, CCND1, PPARGC1B, TFAM, PPAT, MMP7, GOT1

Column: elife-60151-supp1.docx-0-1A_Top_down-regulated_genes_in_4EKI_cells
Caption: amino acid and glutamine (Gln) metabolism, and apoptosis (Figure 3A, Figure 3—figure supplement 1B, **Supplementary file 1A**)  Differential and selected genes in WT and 4EKI cells
Genes (10): GADD45A, HSPA5, ASNS, YARS1, CARS1, WARS1, ATF4, ATF3, GADD45B, PPP1R15A

Column: elife-60151-supp1.docx-1-1B_Expression_of_other_Myc_and_ISR_targets_in_WT_and_KI_cells
Caption: amino acid and glutamine (Gln) metabolism, and apoptosis (Figure 3A, Figure 3—figure supplement 1B, **Supplementary file 1A**)  Differential and selected genes in WT and 4EKI cells
Genes (7): PPAT, CAD, EIF4E, LDHA, FASN, TRIB3, SHMT2
